Paper: PMC11916250
Gene lists read by software from the paper's tables and supplementary files (Rummagene). Names were converted to human gene symbols, whatever the organism studied; row order is not kept.

Column: JCMM-29-e70468.nxml-TABLE_1-Genes_mouse
Genes (8): ABCG2, ALKBH5, FTO, IGF2BP1, IGF2BP2, IGF2BP3, METTL14, METTL3
